Paper: PMC12390769 (part 19 of 23)
Gene lists read by software from the paper's tables and supplementary files (Rummagene). Names were converted to human gene symbols, whatever the organism studied; row order is not kept.

Column: CTM2-15-e70449-s002.xlsx-Table_S18-Unnamed_714
Genes (539): SULT1A1, DHRS7B, IDH1, ABHD11, NHLRC2, WDR45, TEX2, FASN, DLG2, TPR, GABBR1, LINGO1, RAB3A, ATL1, PTPRN, TST, TRIM32, CACNA1B, PVALB, TMX3, ERP29, DNAJA4, SCAMP1, SNAP91, GSN, ATP6V1E1, HNRNPUL2, MYO5A, ALDH1L1, ATP6V1H, TSLIG3B, EPN1, ARL6, BCAP29, NEFL, OGA, PRDX6, HAPLN4, SNCG, GATM, PYGM, TBC1D24, EIF3A, PSAT1, ERP44, TIPRL, HADHA, PDE2A, P4HB, PRKCE, H2BC7, RAB1B, CAMK4, SV2B, MARCHF5, NRN1, DCAKD, H1-4, CRK, CRYL1, SNCA, NPTXR, FTL, PRRT2, EEF1A1, LMNB2, SAMHD1, ARHGAP35, EFR3B, CHGB, NT5DC3, FLOT2, FGF1, HSPD1, FNTA, CRYAB, ATP8A1, ZYX, PANK2, NEFH, DYRK1A, NUMA1, HTT, RRBP1, ACTR3B, HNRNPD, RAB14, CLVS2, NACA, CFB, MAP2K1, CLU, PMP2, APEX1, ATP5PB, SEPTIN3, MTAP, ACAN, AGRN, ICAM5, TMED8, TPRG1L, APOE, SRP9, NRXN3, KCNAB2, HOOK1, PEBP1, CEP170B, NCAM1, STX17, DPY19L1, PPP2CA, MSRB2, C1QC, ACAA1, BKGD, SEC61A1, SYNE1, TRNT1, PYGB, CDC50A, LGI1, RAB3D, PGK1, RAP1GAP, JAGN1, BAIAP2, DLGAP3, GSPT1, CARM1, HMOX2, SYN1, SUCLG2, H4C2, NUDT4, MINK1, ABHD12, AIMP1, PLXNA2, GNB1, CA2, MYLK, NANS, CCDC6, ACTN1, ANKS1B, SEPTIN10, TAGLN2, PTK2B, NUMBL, PGD, H1-0, CC2D1A, ATP6V0D1, ARHGAP5, RAP2A, CAPN2, PPP3CB, QKI, CUL2, TECPR2, ARVCF, NCKAP1, PAK1, MTMR12, GABRB1, TMSB10, RPLP0, QDPR, OPA1, ABR, SGPL1, HACD3, CPNE6, OSBPL1A, ENO1, CYFIP1, TSPAN15, GDAP1L1, APMAP, ELAVL1, FTO, GNAO1, SRSF1, WDR87, MAPK3, XRCC5, ITFG1, HID1, DCTN6, CORO1A, HSPA2, ARPP19, GPRIN1, PCBP1, ACAD9, SLC30A3, FAM81A, RAPH1, PCMT1, RPL13, NDUFB8, PABPC1, LRRC4B, ADAM22, ATP1B3, CCK, MPP2, MACROH2A1, GPM6A, PCCB, EIF4H, LRRC7, PPA1, PRKCG, SLC44A2, EFEMP1, ST13, MARK3, CRIP2, CPNE5, ASAP1, NUCLEOLIN, NECAB2, DDX1, HPCAL4, LAMB2, RETREG2, PCDH7, CAMK2D, RAB4B, OPCML, AP2A1, RPS14, HNRNPR, PRKACA, DNAJB2, CSK, TIMM29, BASP1, HP1BP3, RAB1A, PPP1R9B, PACS1, AP2A2, ACP1, SYNGAP1, HABP4, LRPPRC, PEX11B, DPYSL3, DPP6, PHF24, SFXN3, LASP1, ANXA6, IQSEC3, LLGL1, PTGR2, JPT1, SYN2, PRKDC, MYH9, PCLO, VARS1, MYH14, NEFM, NCS1, VPS26B, XRCC6, TTC19, KIAA0513, CNP, NCOA7, SNU13, ASTN1, FBXL16, PCSK1N, NECTIN1, SLC1A4, GNG2, PKM, FABP3, MAP2, PGM2L1, SYT2, NAPG, HSDL2, RPS13, ACADSB, UQCRC1, DDX39B, CFL2, GRK5, EIF3B, DHX9, HSP90AA1, PIN1, CARMIL2, GDI2, CDC42BPB, PALM, RTN3, CRTC1, LAP3, DIP2B, PRDX5, NDUFS3, NUDT2, HNRNPU, TOP2B, DDX17, RUVBL1, KIF5B, HPCA, SGSM1, RAB3C, VPS35, LMNB1, GAA, INPP4A, RPL6, MBOAT7, PTPRS, VGF, APOD, SCN2A, DGKB, USP14, HNRNPA2B1, SYN3, CLCN4, ATP6V0A1, CLIC4, CMPK1, HSPA8, CTNND2, ALDH7A1, SH3GL3, ULK3, ARFGEF3, LANCL1, BCAS3, GLTP, PDIA6, ACTG1, NOVA1, CCT4, ANXA5, DCTN3, HSPA9, SYNPO, MRAS, SLC8A2, CPLX2, PSD3, MPP1, STX7, PFDN4, CIAO1, UBE2Q1, RBM4, MBLAC2, SEPTIN4, WASF1, NECAB1, FARSB, H1-10, NRCAM, INA, USP9X, SYNJ1, GNG4, EPB41L2, CD99L2, CRACDL, ACTN2, DPYSL2, SPAST, COPS4, MSN, MPV17, SLC4A10, GDAP1, SDHC, SYNGR1, CDC42, HGS, CA4, ANLN, PLXNA4, AP2B1, PLXNA1, PLAA, EIF4A2, PSMB5, ARHGEF2, RPL12, SNRNP200, RPS19, SCAMP4, CLDND1, ETFA, LGI3, SYNGR3, ACAA2, SYT1, KRT16, TLN2, ANXA1, ATP6V1A, TOMM34, CARS1, ILF2, SARS1, PIP5K1C, COQ3, DMTN, SIRPA, PSME2, CPE, ATP2B4, HDHD2, GDA, LZIC, SV2A, HIBADH, RPS3A, SF3B3, SEPTIN8, BDH2, NPTX1, DBNL, PFKL, DAG1, TLN1, RAB3GAP1, CAP2, NPM1, HNRNPM, TMEM121B, RPS9, ASS1, ACO1, NUP160, MECP2, ANXA2, SLC17A7, CHCHD3, ATP6V1C1, NAA15, HSPA1B, PCDHGC5, SYT3, WDR7, SHISA7, AP3B2, SEMA4D, RPS4X, MAPK1, SLC7A14, CNTN2, CAMKV, CNR1, TTC7B, TJP2, NUDCD3, TMEM126A, COMTD1, SLC25A22, PAK3, HSPA4L, VSNL1, CRYM, MARK2, AK5, UBQLN1, SEPTIN5, BRINP2, DCXR, KCNA2, EZR, ALDOC, GRIA2, CPPED1, MTCH1, GGT7, EPHA4, BSN, CSPG5, PLEC, TPP2, CPNE2, SLC6A17, PEX19, MYEF2, ITPR1, BCAS1, HNRNPK, CHL1, DMXL2, PEX5L, FKBP3, CD47, PHGDH, ANP32A, PPT1, CNTN1, HSP90AB1, VPS13D, CYB5R1, RAB33A, DGKA, ACLY, PCDH1, RTN1, RAB35, TRIM28, HNRNPH1, EIF5B, PACSIN1, CCAR1, EIF5, ATCAY, LY6H, PHACTR1, EEF1D, DPP10, COTL1, VTA1, ACAP2, ARHGEF7, NSF, ALDH1A1, CCS, NRXN1, OGN, APOO

Column: CTM2-15-e70449-s002.xlsx-Table_S18-Unnamed_721
Genes (319): SYAP1, NT5DC3, LRPPRC, RALGAPA1, DPP6, NUCKS1, SHANK2, MAP4K4, PRNP, MYEF2, SYNGR1, SLC8A2, NAPG, ADGRB3, CA2, TMSB10, PDLIM3, PDXP, AQP1, SLC25A25, EIF3A, NPTXR, ATRN, ARL6, SLC25A5, HP1BP3, HNRNPD, ARHGDIA, ICAM5, SNRNP200, ERP29, GGT7, NCAM1, ASAP1, CORO1A, PDIA6, SCN2A, ALDH2, UBQLN1, AK5, RAP2A, LY6H, HSDL2, OMG, WASF1, TAPT1, RHEB, APEX1, PC, HNRNPM, PAK2, CAMK2D, NIT2, ACAN, COPA, KCNIP4, AP1S1, GDI2, SYN2, ABHD11, PAK3, NRN1, OLFM3, PPP2R5B, TMT1A, ADRM1, CHL1, OPTN, APMAP, GLUL, MINK1, HMOX2, NCAN, COTL1, PCBP2, MSRB2, SF3B3, RPS10, PFN2, G6PD, RAP1GAP2, DCTN6, SRSF1, UQCRC1, DBNL, TPP2, ACAD9, ZYX, SLC25A22, TPI1, NPC2, RHOA, RAB33A, MAP1B, STXBP5, CNTN1, MACROH2A1, PRKACA, BCAS3, ARFGEF1, CAP1, GRB2, LMNB2, GDAP1L1, CRYM, DPP10, DCTN3, TPR, ANP32A, SEC16A, APP, CHM, GNG2, TBC1D24, DLGAP3, PFKL, SPAST, GNPDA1, ACO2, PAFAH1B3, ERC1, TMX3, NDUFS5, SCG3, APBA1, TMSB4X, UCHL5, PRDX3, PEX5L, NAPEPLD, ACTN2, PPFIA3, KHDRBS1, FLOT2, TST, SAR1A, SYNPO, EIF4EBP2, EIF4A2, MECP2, KIAA0513, NUMBL, PTK2B, RRAGA, FAM169A, LINGO1, KCNAB2, NUDT3, CAMKK1, LONP1, PLPPR2, ATP8A1, VCP, NECTIN1, MLC1, GABBR1, HPCA, VGF, WDR7, NAV1, BCKDHA, ACAA2, PABPN1, COXFA4, MAPK1, CPNE7, OPHN1, CEP170B, MAL2, NDUFB8, GDA, CYB5R1, RPLP0, CRMP1, VARS1, OGDH, PIP4P2, DHRS7B, MARK3, OLA1, ACTG1, CRIP2, MAIP1, TPRG1L, LAMB2, HPRT1, AHCYL1, PEX19, TM7SF2, DHX9, LASP1, CRACDL, HNRNPK, PTPRS, BAIAP2, UBE2Q1, AGAP1, CKB, HAPLN4, WDR17, PRR36, EPN1, LGI3, AHNAK2, NDUFV1, FABP3, PLXNA1, MYH9, MBLAC2, CHMP1A, CARMIL2, DDX3X, LDHA, JPT1, ARHGAP35, SH3GL3, MTAP, CYP4X1, MAOB, CAPZA2, DLG2, VPS28, XRCC5, ACLY, SCAMP1, CAT, CPNE5, ABLIM3, FBXL16, CD99L2, ALDH1A1, DPYSL3, SLC2A13, FLNA, YLPM1, SFXN3, NIPSNAP3A, STX12, SGTA, ELOB, APOE, CSNK1E, NRCAM, PAK1, ARSB, PPP2CA, RPS8, DGLUCY, SYT1, STX7, CAP2, CORO2A, MPP2, PIP5K1C, NACA, DKK3, USP7, PCP4, CDC42BPB, MTMR12, BSDC1, PTPRN, GPM6A, HNRNPUL2, RIMS3, ACSL6, CARS1, MYLK, CUL2, PHKA1, HK1, HNRNPA2B1, RPE, ANO10, ATP1B3, PTGR2, PTPRN2, PYGM, ARFGEF3, ALCAM, CCK, FTL, GIT2, ABI1, ARPP19, IRGQ, TOMM34, TLN2, AMBP, RABL6, PRKCG, BCAT1, AVL9, INPP4A, PVALB, ANXA1, PFAS, GOT2, SYT2, HID1, NDUFB10, RPL12, SYNJ1, NDUFS3, PFDN4, DDX17, STX17, HSPA4L, ITFG1, SH3BGRL2, SLC17A7, FSCN1, NCOA7, PYGB, NECAB2, SYN1, TMEM94, RPS13, TSLIG3B

Column: CTM2-15-e70449-s002.xlsx-Table_S18-Unnamed_728
Genes (622): STX7, CDC5L, DGKA, AP1B1, CORO1A, CYFIP2, CDC42, HNRNPA2B1, PVALB, TRIM28, ACLY, NCAM1, SLC25A5, LAMC1, SRSF3, APOE, HDGF, WDR87, GABBR2, CASTOR2, GNAZ, FABP3, SPR, GDAP1L1, FASN, SBF1, PAFAH1B3, CBL, PTPRN, ITPKA, SLC6A7, CC2D1A, TMT1A, NEFL, USP14, SLC4A8, TBCC, PCCA, DCTN6, SF3B3, BAIAP2, PCMT1, SYT1, NEFH, TOMM22, EEF1A1, HSPA4L, PSME3, HAPLN1, PACSIN1, DDX39B, MZT2A, NACA, NCOA7, CXADR, SLC17A7, ABHD11, SLC8A2, HADHB, VPS39, GNB4, RAB3GAP1, PRKAA2, ERLIN2, RGS7, TMSB10, NRCAM, TMEM126A, ATP6V0D1, RTN3, PRPF8, TLN2, LGI1, FTO, SLC6A17, WDR77, GSTO1, USP7, HNRNPU, SNU13, RBP1, GCLC, OPCML, CAMK4, EFR3B, PHYHD1, ENPP6, GABBR1, STX1A, OPTN, LRRC57, ATCAY, LDHA, DRG2, CA2, DDX17, FTH1, GDI2, YWHAG, NECAB2, MYH9, HPRT1, DNAJB2, SARS1, MAPT, NUDT3, SLC25A22, ADRM1, HIBADH, APOO, OGDH, ACTN4, DLGAP3, PGK1, HNRNPUL2, GMFB, NCEH1, RETREG2, CAP2, OLFM3, ABR, HP1BP3, PCP4, HSP90AA1, AP2B1, PAICS, ATP6V0A1, PLIN3, TPP2, KCNA2, MYH11, RTN4RL2, GGT7, CCK, DGKB, CETN2, RIMS3, DGKG, PCSK1N, HAPLN4, CYB5R2, LAMB2, UQCRB, SYNGR1, HNRNPR, PLEC, CADM4, GLOD4, TAX1BP3, CMPK1, XRCC6, SH3GLB2, ATL1, ARPC3, CAT, QDPR, TLN1, KCNAB2, CRACDL, CRYM, HNRNPL, TMSB4X, WDR17, ILF2, PGAM1, VCL, STXBP5, TSLIG3B, GOT2, HNRNPK, SRGAP2, DHX9, SH3GL3, LAMA2, AMPH, SYT5, CRIP2, GDA, PHACTR1, FLOT2, ATP5F1C, ABHD12, AK5, NECTIN1, IQSEC3, TNS1, CCT4, TRNT1, NAPB, CEP170B, SYNE1, VPS26B, LMNB2, PPT1, RPS3A, ANLN, SEPTIN2, LSAMP, ACAN, DDX1, RPLP1, MPP2, SYNGR3, PHGDH, YWHAH, ANK2, NCAM2, PSD3, PRKCE, CARNS1, CDC50A, SFXN3, DDB1, NEFM, LANCL1, SYT2, LLGL1, HNRNPM, PLXNA4, PCLO, HNRNPH1, ABI1, GATM, ME3, CACNA1B, EIF4A2, CD47, CTNND2, APMAP, NAT14, PPFIA2, VARS1, RBMX, TSTD1, DECR1, ULK3, EPB41L2, NDUFS1, PIP4K2A, BASP1, ATP6V1A, MAPK1, ACTN2, DIP2B, PDIA6, FLNB, SGSM1, ADGRL3, GPSM1, TIPRL, AGAP3, CUL2, STX12, CPNE7, DLG2, NCKAP1, SYN2, SYT11, CHGB, PCDH1, BLVRB, PI4KA, TUBA4A, NPTXR, SCN2A, DNAJB11, RAP2A, SEMA4D, PACS1, NDUFS5, H1-10, CORO2A, BSN, MAPK3, AQP1, CHMP6, GDAP1, CAMK2D, LGI3, ATP6V1E1, GPM6A, H1-4, DPYSL3, GRIA2, WDR7, HARS1, ATP6AP1, ALDH1A1, SEPTIN3, CD200, SHISA4, PDE2A, TBC1D24, OLA1, MYH14, ANP32A, SFPQ, SLC30A3, PRKACA, VSNL1, H1-0, GANAB, LASP1, H3-3A, NPTX1, NOVA1, RDH13, CRYL1, ASTN1, HAGH, DCAKD, GIT1, CPLX2, GRSF1, ACACA, DYNC1I2, EEF1B2, DYRK1A, HADHA, PPM1B, EHD3, HK1, EEF1D, SNAP29, FAM81A, SCAMP1, ABHD10, GLTP, SEPTIN9, ICAM5, CNTN1, SYNGAP1, BCAS1, CACNG3, INA, MYLK, FTL, SLC44A2, FUS, MBP, SHANK3, PLEKHB1, NUCLEOLIN, SHMT2, ILF3, PRAF2, NAA15, FAM171B, RAB27B, PIP4K2C, MAP2K1, CLIC4, PPP1R9B, RAB3C, MACROH2A1, MRPL13, MTAP, PTGR2, IGBP1, NDUFV1, TOMM70, HNRNPD, LINGO1, PIK3CA, AP2A1, VGF, GNAO1, TST, SRP9, LAP3, SEPTIN10, SAMHD1, HNRNPAB, HSDL2, ALDOC, PADI2, RPL10A, COL6A3, RAB14, RPS8, ACSS1, CNTN2, ASPA, MARK3, RPS18, CHL1, HMOX2, H2AZ2, PPA1, EEF1A2, ATP5F1B, NDUFS3, ARFGEF3, PCBP1, CPNE5, GPRIN1, PGM1, PRPF19, DBNL, ANXA6, CADM3, SYNPO, CA4, PDXP, HSPE1, SEPTIN8, RHBDD2, RTN1, RDH11, UQCRC1, TPRG1L, PLXNA1, COX7A2, RAB15, DMXL2, PSMD2, TMED8, RAB3A, RAB3D, CACNA2D1, UBA3, HSPA2, HABP4, GNPDA1, PANX1, UQCRC2, VAPB, DMTN, PKM, PITRM1, DPP6, RPS13, SCG3, SEPTIN5, MBOAT7, RBM4, POMGNT2, SIRT2, PGRMC1, PDPK1, CCDC6, ATP6V1H, MSRB2, PFDN4, HAPLN2, RPS6, TJP1, ST13, SV2B, LY6H, BABAM2, AVL9, SLC1A4, TMX3, DPY19L1, WASF1, MECP2, ZC2HC1A, UQCR10, INPP4A, SOD2, GNG4, CRTC1, RAB35, VCP, TOMM34, TAGLN2, DKK3, ACSL6, ROGDI, HSP90AB1, CPNE6, MAL2, TPR, MYEF2, CFL2, L1CAM, VPS13A, EPHA4, ERP29, MICU1, PRKDC, AP2A2, LRPPRC, MFSD6, SH2B1, RTRAF, ACADVL, CPNE2, AP3B2, PYGM, NAPG, DPP10, FLNA, HSPA1B, AP1M1, RPS3, CAVIN1, COXFA4, TUBB, ATP8A1, OGN, UCHL1, BCAS2, MAG, PSPC1, APEX1, SEPTIN6, NUMBL, MDH1, RPL13, SOD1, KRT2, GATD3, SEPTIN4, RAB12, HSD17B4, PCCB, ACO2, UBE2V2, PTK2B, FXR1, NT5DC3, ACTR10, GAB1, FABP7, PABPC1, FAM120B, SRSF1, MINK1, SNRNP200, CAMKV, GRIPAP1, MBLAC2, UBQLN1, TECPR1, DPYSL4, MTCH1, DDX3X, SIRPA, VAT1L, ASS1, USP5, SH3PXD2A, GAK, HNRNPA0, PLXNA2, SV2A, FAM171A2, PRKCG, DCXR, SAR1A, EFHD1, IDH3G, SYN3, COTL1, SYN1, KHDRBS1, PA2G4, PODXL, CRYAB, ZYX, PAK1, ARHGAP35, ERMN, PRDX3, KRT10, TFAM, GNG2, PGM2L1, CNP, PYGB, CLU, KHSRP, KIAA0513, ANXA5, PRXL2B, PTPRS, ALDH1L1, CPPED1, RPS23, XRCC5, PLP1, ABAT, GSN, CARMIL2, ARHGAP1, DHRS7B, MAP2, FARSB, SYT7, TXNL1, ARL6IP1, H2BC7, PPP3CB, PMP2, BCAS3, NIT2, NSF, CHCHD6, RPL12, MPP1, CD9, ATP1B3, OGT, SYNJ1, PPA2, NRXN1, ATP6V1B2, HNRNPC, PIP5K1C, ITFG1, HYOU1, RPLP2, PSMB7, PHF24, ATP2B4, IQGAP1, FKBP3, ACAA2, PEBP1, VPS35

Column: CTM2-15-e70449-s002.xlsx-Table_S18-Unnamed_735
Genes (341): SNX12, RALA, CACNG3, DKK3, PTK2B, FRRS1L, PSMB5, TSTD1, FTL, SGSM1, FUS, ENOPH1, GOT2, NT5DC3, SLC9A6, PGK1, MAG, SH3GL3, GABBR1, WDR87, MPP1, APOO, RALB, COMTD1, SLC8A2, GCLC, SHC3, SIRT2, SCCPDH, VDAC2, PCCB, CFL2, DBNL, HEBP1, DCXR, ENPP6, RALGAPA1, FXYD6, RANBP2, GNAS, RIMS3, MYCBP2, VCAN, RAP1GDS1, PCP4, PCBP2, SHMT2, SOD1, TST, PIP4P2, ATP6V1C1, HNRNPA2B1, GBP1, PPM1B, RAB35, CCDC127, MT-ND4, HPRT1, GLTP, LANCL1, SYT2, HAPLN4, LGI3, PRRT2, DNM1, CBR1, NDUFB8, PYGM, SIRPA, MSRB2, MAPK3, SEPTIN8, MRAS, NCEH1, RAB1B, YLPM1, EPHA4, DGKG, LRP1, SEC23IP, ALCAM, MTARC2, ITFG1, LETM1, CPE, DHX9, TTC7B, SLC17A7, ACAA2, MLC1, MBLAC2, MPP2, NOVA1, ANP32A, WASF1, GABBR2, SLC25A4, HIBADH, PAK2, ATPAF1, ATP6AP2, CCK, LGALS3, AP3B2, CPNE5, GNG2, WDR7, PDK3, PLXNA2, SFXN3, PRDX3, THEM6, DHCR7, ANKH, RAB33A, NECAB1, GNPDA1, PARS2, GGT7, PTEN, DUT, ATP5ME, NEFM, STX7, EPM2AIP1, NECAB2, HNRNPK, DIP2B, SYN3, CDC42, VPS35, TMEM126A, PFKL, CORO1A, RMND1, ATP8A1, AQP1, RBM4, CYB5R1, GDAP1, NCAM1, PSMB8, CPNE7, TMEM205, NECTIN1, HSPB6, PMP2, SYN1, LAMB2, DDX39B, ATP2B4, TNPO3, SRSF1, GAB1, CCT2, INA, UBXN4, ATP6V1E1, APEX1, ACTN2, DYRK1A, SYNGR3, SYNGR1, RTRAF, SPR, LY6H, MAPK1, FTO, SLC25A22, SEC61B, DCTN6, H1-4, ATP6V1H, HSPA8, RFTN1, PHF24, PABPN1, PRKACA, GCLM, KCNAB2, CCZ1, GPR37L1, TSLIG3B, ESYT1, CRIP2, PTGR2, SLC6A17, BIN1, PSMA3, DLGAP3, OPCML, RAB24, MAIP1, RAB3D, TRNT1, ACADSB, ARL6IP1, LINGO1, TMX3, HSPA2, PTPRN, HAPLN2, RETREG2, TLN2, ASAP1, HACD3, STX12, HMOX2, AIF1L, CPT1A, GPM6A, LSM12, ATRN, ACO1, ACACA, VAPB, BCAS3, PPP2CA, NBAS, AP2A1, DDX1, CNTN2, TIGAR, YTHDF3, CRYM, PEX5L, FABP3, PSAT1, ATP6V0A1, HEBP2, APMAP, ARFGEF3, MTAP, MAOB, CLDND1, NEFH, NIT1, ADCY5, FAM120B, EPHX1, CNTN1, SACM1L, CAB39, QDPR, MECP2, CHL1, UBE2Q1, ACSS1, BCAT1, SCN2A, TOMM34, STX1A, SAR1A, HYOU1, BRK1, HSP90AA1, SLC30A3, ERMN, MBP, KHDRBS1, F8A1, SLC44A2, SRSF3, HP1BP3, NUCKS1, HSDL2, GFOD1, NAA15, CDC5L, LRRC59, TIPRL, PEBP1, RAB5B, HDGF, PFDN4, PVALB, HNRNPM, ANLN, PLXNA1, ATL1, ARHGAP32, RAP2A, G6PD, INPP5K, ATP6V1A, MEMO1, TPR, TMSB10, DPYSL3, RUVBL1, SCAMP1, BAG5, OCRL, PIP5K1C, NPTXR, HNRNPD, MTCL3, SV2B, LDHA, RNASET2, ALDOC, MYEF2, PEX11B, CRK, CDC50A, FBL, RNMT, CNP, RBMX, STXBP5L, MAP1A, RAB3C, VPS51, DPP6, CYB5R2, BCAS1, ALDH7A1, NEFL, HNRNPH2, VGF, HNRNPUL2, NUMBL, VCP, PRKCG, SYT1, CADM2, TPRG1L, CHGA, PACS1, SEPTIN4, NCOA7, EIF4A2, HSPA4L, RPLP0, ACAN, PYGB, CAMK2D, CA2, APOE, TOMM70, ANXA6

Column: CTM2-15-e70449-s002.xlsx-Table_S18-Unnamed_742
Genes (490): ATCAY, ABHD11, HNRNPM, MRPL19, NDUFS3, SCN2A, EPHA4, PLXNA1, MSRB2, ABHD17B, PRDX3, CACYBP, USP7, STX1A, UBE2Q1, HNRNPD, PRKACA, PPP1R12C, NCAM1, NCEH1, ACAN, CA2, INA, TOMM7, PVALB, CA4, IPO7, CAT, GNG12, ATP6AP2, PLXNA4, MTCH2, UBA52, TKFC, KYAT3, SEMA4D, CNTN2, EEF1D, STAMBP, XRCC6, BCAS1, LIPE, H2BC7, CUL1, MAP1A, ALDOC, PEX5L, ASPA, COMMD3, RPLP0, HSPA1B, MACROH2A1, GGT7, HS1BP3, CDC42, ERP29, H3-3A, ICAM5, PRAF2, NEFM, TXNDC5, TSLIG3B, EIF2S2, PYGM, SYNPO, NEU3, PLS3, SYN1, GDE1, PEX11B, AP2B1, RAB3GAP1, LDHA, CD47, MYH9, ATP6AP1, HSPA4L, TPRG1L, MYO5A, ATP6V0A1, TLN1, TRIM28, NCOA7, PRXL2A, QKI, HNRNPA0, SCO1, OAT, ULK3, MTCH1, ALDH7A1, NECTIN1, CADM3, PFN1, TBC1D24, CLIC4, DGKB, NACA, SLC4A10, MYEF2, RAB35, RTN1, NUMBL, CHMP6, GAA, SLC8A2, MAPK1, SLC17A6, GDA, KCNAB2, ERBIN, RAB3A, DMXL2, MRAS, SRSF6, NEFH, EPB41L2, DDX17, GDAP1, PTPRN, CALR, DDX39B, AGRN, NUCKS1, SAMM50, ACLY, CNR1, STAM, NPM1, SLC25A1, SNRNP200, PACSIN1, RCAN2, SNAP91, PAK1, MYLK, CACNG3, SYT7, HNRNPK, SYT3, TMEM126A, WDR13, MROH1, SYT2, QPRT, EFR3B, CMPK1, EZR, NDUFB8, RPL12, DHX9, OLFM3, MYH14, LMNA, FADS6, DNAJB1, NT5DC3, LY6H, CAMSAP3, ANLN, VWA5A, CHL1, TOMM70, SH3GL3, CUL2, MPP1, GABBR1, SCAMP1, SYN3, DLGAP3, GDAP1L1, MRPL23, GSTO1, ATP6V0D1, JPT1, CRIP2, PGLS, TMX3, METAP1, CPE, CDC5L, ALDH1A1, CRYAB, ENPP6, FLOT2, RAB6B, CRYM, RBP1, GNAO1, PKM, GLTP, SGSM1, KIAA0513, DPYSL3, GCLC, LAMB2, GPM6A, PPP2R5E, HTT, ASS1, ST13, FXYD6, PDIA4, BABAM2, ILF2, OPCML, CDC50A, PTK2B, SYNJ1, ISLR2, AVL9, SLC3A2, AP2A2, UQCR10, PTPRS, DPYSL2, HEBP1, GARS1, HACD3, CFL2, SYT1, CARS1, VGF, SLC9A6, AARS1, GABRB1, MINK1, PSME1, HNRNPUL2, STX7, CYB5R1, PIP5K1C, WNK1, ERO1A, ANXA2, HSP90AA1, CFB, SYNGR1, FAM120B, ATP1B3, KHDRBS1, FASTKD2, CAMK2D, FBXL20, NQO1, SFXN3, MECP2, SEC61B, HSDL2, OLA1, H1-4, ATL1, NAA15, SFXN1, CPNE5, TMEM167A, PACS1, NUMA1, FABP3, LANCL2, ALDH1L1, ATP2B4, POMGNT2, SRI, PTGR2, AGAP1, TST, SEPTIN4, PLEKHO2, GNAZ, APMAP, HNRNPU, POLR2H, ACSL1, SYN2, WDR7, ERC1, PEX19, CYP46A1, GDI2, TJP1, LINGO1, BLVRB, ANXA1, ZYX, MAG, NINJ2, PALM, RDX, RAB1B, HMOX2, HDGF, RAB3C, NPTN, NEFL, MAPK3, VPS51, SLC25A25, KTN1, PPP2CA, MT-ND4, PRKCG, HADHA, PADI2, ACTR2, APOO, SLC25A22, PODXL, LETM1, PMP2, ANK2, NRN1, ARFGEF3, SYNGR3, PFAS, ACTN2, HP1BP3, GNG2, RTN4RL2, EEF1A1, H1-10, APOE, VPS35, SRSF3, RAB14, VAT1L, LAMC1, PRRT2, SHANK1, GABRA3, FTL, ANP32A, LAP3, ACTN1, MAPK9, NECAB2, SCCPDH, PFKP, TLN2, TARDBP, EML2, SEPTIN5, ACAA2, AGAP3, CACNA2D1, NDUFS2, AP2A1, SYNGAP1, NIPSNAP3A, PLPPR2, MBLAC2, CARNS1, SIRPA, EPHX1, SPR, DPP10, HNRNPA2B1, MPP2, AK5, TPPP3, COMTD1, PYGB, NUDT3, MBP, MAP2, ABR, ITPKA, HNRNPH1, ARL6IP5, SERPINE2, PDE2A, SSR1, DDX1, GPD1, ABHD12, EIF4A2, SLC17A7, HABP4, ATP6V1H, VPS26B, DYNC1LI2, CUTA, ACTN4, ACAD9, ARAP1, VDAC2, DPP3, CCDC43, RAB5A, TPR, CD200, HAPLN4, HBA2, PABPC1, SV2A, ERMN, DAB2IP, SIRT2, FARSB, HPCA, ANXA5, CLU, SH3GLB2, H2AC6, TUBB, RAB15, ALKBH4, ANXA6, TIMM29, PGRMC1, ACYP2, ATP2B1, PRKAA2, RAP2A, WASL, HSPA2, CTNNB1, UBQLN1, MTAP, FERMT2, SHMT2, APEX1, SLC30A3, RPS4X, RPS13, DLG2, MAST3, RAP1GDS1, SLC1A4, COMMD5, TJP2, SEPTIN3, RUVBL1, SLC25A4, DPP6, AP3B1, DIAPH1, PRKRA, FYN, NUCLEOLIN, PON2, SLC6A17, MARK3, LGI3, L1CAM, SAMHD1, SAR1A, SUGT1, UBA2, SV2B, FUS, BCAS3, SLC44A2, CPNE2, HARS1, CNP, TPP2, HIBADH, RBMX, CIT, TPPP, ARL6IP1, PGK1, XRCC5, ALDH4A1, VAPB, SHC3, NRXN1, ME3, ATP8A1, RTRAF, CCK, VCP, MSN, PHF24, VPS53, LMNB2, RPS9, ATP1A3, GSN, NAPG, ATP6V1C1, MTARC2, HK1, PCDH1, SLC27A1, HBB, NPTX1, STX17, SRSF1

Column: CTM2-15-e70449-s002.xlsx-Table_S18-Unnamed_749
Genes (191): GCN1, LMAN2, TSTD1, TNS1, TRIO, CYB5R1, RAB3D, RPL12, CAP1, WDR44, DDB1, CMPK1, NCAM1, PVALB, VGF, PAFAH1B3, RPL35A, ACAD9, CHL1, SFXN1, ICAM5, TRAPPC3, CACNA2D2, ACP1, MYO1C, BLVRB, UBE2D3, FTH1, ERC1, HNRNPUL2, DCXR, CFL2, PIP4K2C, NAPG, WDR45, PEX11B, FECH, ATP1A3, PRDX3, RAP1GDS1, MAIP1, GDI2, HNRNPK, HMOX2, CLDND1, HYOU1, SCCPDH, DPY19L1, ABHD12, ELOB, CAPS, RIMS3, VAPB, PLEKHO2, EIF4A2, CCDC92, KCNMA1, PAM16, ILF2, CORO2A, DKK3, EIF2B4, RBMX, BDH2, SGTA, RGN, WASF1, RAB35, SEC31A, PGK1, TECPR2, MBLAC2, UBXN1, TUBB, MDH1, TRNT1, VPS4B, IGSF21, AP3B1, CAMKK1, HSPB6, FABP3, SNU13, GDAP1, H2AC6, CFB, MRPL13, TMSB4X, LANCL1, CLASP2, YTHDF3, NRN1, CRTC1, MPP7, MTCH1, EIF3K, DPYSL2, MPP2, ARFGEF3, RNMT, GPR37L1, CAPZA2, RELCH, PRDX1, MYH9, GNG2, FAM120B, PEX5L, RPL17, ATP6V1E1, FXR1, IQSEC3, GRM5, MCU, MSI2, ALDH9A1, HIBADH, HSPD1, FHIP2A, RAB14, ACTN2, STAM, TNC, FAM81A, MAP7D1, EFL1, HSDL2, STXBP5, WDR87, SCN2A, CNKSR2, MICU3, RUVBL1, EARS2, ENOPH1, TSPAN15, MT-ND4, KIF5B, HNRNPM, BASP1, SIRPA, ACAT1, UBE2Q1, ACLY, CD47, PYGB, SF3A3, PLXNA2, PIN1, DNAJA1, COA6, FTL, CACNG8, SHMT2, PSMD10, CNTN2, TTN, SNRNP200, AMBP, DCTN6, EFEMP1, TOMM34, SRI, NDUFS3, RAP2A, NRCAM, VCP, CRIP2, SFXN3, GRIN2A, H1-0, OLA1, ATL1, HABP4, GABRB1, DBNL, YWHAB, EEF1A1, COMTD1, CHGA, PABPC1, SCAMP1, ERO1A, SEZ6L, FABP5, SF3B3, CPT1A, CD200, VCAN, GDAP1L1, STX7

Column: CTM2-15-e70449-s002.xlsx-Table_S18-Unnamed_756
Genes (395): KHSRP, COPS4, NAPB, PIP5K1C, RAB35, ABAT, DCLK1, LMNA, UBR3, MSI2, NPM1, AP1B1, KIF5A, LYRM7, ATP13A1, HSPA2, MAG, AKR7A2, TRAPPC10, MARCKSL1, TRIM36, YWHAH, RAB37, MTX2, AARS1, APOD, XRCC6, F13A1, BIN1, PCBP1, BCAS1, DDAH2, MAP1A, PLA2G6, HNRNPC, TOMM20, CLASP2, NSF, RBP1, EHD3, ATP6V1A, ADD2, EPN1, GNAO1, PDPR, C8orf82, SORBS1, MRPS9, EIF2B1, CA4, PLD3, APMAP, PLEKHB1, PPM1F, MAN2C1, CTNNB1, SEPTIN5, NMRAL1, CAT, SYNGR3, VPS26B, PHGDH, H1-4, APEX1, ASPA, AKT1, RPL12, PPA1, NBAS, CTBP1, CACNA2D1, PDGFRB, HEBP1, IAH1, UQCRC2, HECTD4, TMPO, CDC42BPB, GART, PACSIN1, MACROH2A1, HNRNPUL2, HP1BP3, DNM1L, SYT1, MBP, GNG5, LSS, PACS1, L1CAM, ERMN, LLGL1, PADI2, APBA1, SRCIN1, APLP2, PLIN3, MPP2, PDK1, KRT6A, ARPC4, ACTR2, ABI1, FXR1, SEPTIN3, COQ3, ARHGAP35, ADAM23, DPP10, ATP2B4, TSLIG3B, ATAT1, MAP7D1, COX7A2, ARL1, MAP4, HPCA, CNNM2, STT3B, CADPS, NES, CAMK2D, CAP2, MROH1, SCO1, PRKAR1A, TMOD2, SLC60A1, RASGRF2, MAP7D2, AP3D1, EPHA4, HBA2, H4C2, HNRNPH1, DNAJA2, MAPK3, CRYAB, NEFH, INA, MTAP, C2CD4C, SLC1A4, CLU, ACTN1, CRYL1, RAPH1, BAIAP2, MARK3, DLST, RDX, ADCY1, GDI2, ALDOC, QKI, PAK1, CAMK2A, FLNB, ACAN, SLC22A23, GCLC, CCK, IPO7, TPPP, MAGOH, GDA, GNA11, ITM2B, RHOG, VDAC2, EXOC5, KCNAB2, H2AC6, PLXNA1, LMNB2, ALCAM, DHRS7B, PABPN1, VPS35, FMNL2, MECP2, CLIC4, DGKQ, CD99L2, PITHD1, PANK4, TMEM256, SDHC, SOD3, DLG4, SCN2A, ARPC1A, DPP6, GGT7, HSPA1B, SEZ6L, FGF12, MAP2, PRMT8, ABCB8, SH3GL3, ERLEC1, TOMM40, GABBR2, DNAJB6, GUK1, C2CD5, PHF24, SNX17, LGI3, OSBPL1A, C1QBP, ENPP6, BCKDHB, ATP6AP1, IARS1, PCDH1, PDE2A, NCKAP1, MATR3, AKR1A1, PRRT3, ZYX, CYB5R1, ATP6V1C1, CHMP4B, DAGLA, MYO18A, PSMC1, PSPC1, SNAP91, ACTN2, TTC19, ANK2, PRPS2, ATP6V0A1, NT5DC3, RAB14, WASF1, NDUFC2, DIP2B, SCAMP4, ALDH1A1, C1QA, SNX3, RPL8, GPC1, PMM1, LGI1, ABHD12, SIRT2, VAT1L, RNF7, CD47, SHISA7, DGKZ, CDC37, HNRNPA3, STOML2, DPYSL4, KCNA2, CBR1, DDAH1, FXYD6, CHL1, GUCY1A2, AP3M2, AP2A1, NFASC, CACNG8, FLOT2, UFD1, SYNGAP1, PRKCG, MTDH, ARRB1, COX20, DPYSL3, BTBD8, RPL7, LANCL1, ADGRL3, ATL1, CNP, LPCAT1, LY6H, ICAM5, CAB39, SDSL, PRXL2B, BKGD, RRM2B, PRPF19, MAPK1, MRPL19, CNTN2, HTRA1, PDE1B, SCG3, NAPEPLD, MOG, CAPZA1, DAAM1, TPR, ATP8B3, HNRNPK, NDRG1, KHDRBS1, CAST, FBXL16, PDF, CPPED1, NUMA1, SYN1, CA2, ERLIN2, TBC1D24, TAGLN3, CHDH, ACAA2, PARP1, STMN3, SEPTIN4, ADGRL1, SLC8A2, TUBB, NAP1L4, PLXNA4, NEFM, ABLIM1, LIMCH1, NDUFAF3, GAA, GPM6A, MAP2K1, HIBCH, PPP3CB, EEA1, XRCC5, CTNNA2, BORCS7, SYN2, CARNS1, TRAPPC12, ITPKA, STX17, OTUD7B, NOS1, LYSMD1, DBN1, POTEI, CMBL, GNG2, ME1, NIPSNAP3B, PTDSS2, IQSEC2, CLCN4, HDGF, TMEM33, ITM2C, MAST3, DHX9, PMP2, STXBP5, GLTP, ATP6V0C, CSRP1, AMER2, AKR1C2, RPLP0, RPL31, PSD3, ANXA6, NEFL, CHCHD6, PGM2L1, PIGT, RTN4IP1, WDR7, HNRNPR, GABRA1, HAPLN2, AUH, ELMO1, QPRT, INF2, DLG2, LASP1, SLC44A1, ACAA1, RPS6, S100A13, SFXN3, DMWD

Column: CTM2-15-e70449-s002.xlsx-Table_S18-Unnamed_763
Genes (392): DDAH2, OTUD7B, NCKAP1, OSTF1, SLC44A1, NEFH, XRCC5, AP2M1, PRKCG, PPP3CB, UQCRC2, THY1, SH3GLB2, HRAS, STX4, IQSEC2, GRIA4, RMDN3, PMP2, EIF3E, DLG4, DPP6, GNG2, NDRG1, ATP6V1G2, EEF2, DDRGK1, CA4, FERMT2, TPP1, AARS1, STXBP5, RPLP0, SUCLA2, MOG, PUF60, C8orf82, ATP6V1C1, AKAP5, NAPG, MTAP, NIT2, CNTN2, DCTN1, PLXNA1, SEPTIN11, ANP32B, ARRB1, TAGLN3, GCLC, ACAN, PLEKHB1, LMNB2, RTN1, FLNA, FLOT1, EPRS1, HBA2, AFDN, COX20, DHX9, ACTN2, NEFM, PSMA2, SYN1, RAB11FIP5, YARS2, SYNGAP1, TAGLN, LMNA, NDUFA2, DNM3, TMPO, CRELD1, RPL12, ATP2B1, GPM6A, SRC, GART, ANK2, LACTB2, PCBP1, TTLL12, TOMM40, BIN1, FLNB, NELL2, ANXA1, ADD2, SLC20A2, SLC8A2, CRBN, ALAD, NAP1L4, MADD, SNX3, GLTP, TAGLN2, MAPRE3, FASN, GPRIN1, PSPC1, CIT, AUH, LRRC59, EHD3, PDE12, PLIN3, AGPAT5, GSK3A, DGKZ, GNA11, DIP2B, C1QBP, NNT, CP, PANK4, FARSA, TSG101, PDIA6, STT3B, HEBP1, PGM2L1, AKR7A2, HAPLN2, FMNL2, DLST, GAS7, ALDH6A1, LRRFIP2, OXCT1, ANXA5, CAMK2D, ENDOD1, PRKCD, YJEFN3, TBC1D24, PIP4K2B, AGRN, PRELP, DLD, ATP6V1A, GALC, CD99L2, BCAS1, TJP1, PRRT2, VPS29, SH3GL3, MVP, SYNPO, SPG7, RAB35, MYH9, PRRT3, HSPG2, AIFM3, MRAS, CTBP1, NOP58, PAK1, CLASP2, NEFL, PRMT8, INA, CAP2, NIPSNAP1, YWHAH, PPP2R5D, CA1, SEC24C, NOS1, FLOT2, SERPING1, CRIP2, VPS35, APOD, BAIAP2, AK5, NIPSNAP3B, MAP2K1, ALDH1A1, GPD1L, PHGDH, ARFGEF3, PFAS, NDUFC2, CCK, PGM1, DDI2, H2AC6, HEBP2, KIAA1191, KCNA2, RAB2A, LY6H, FGF12, HK1, WDR7, DNM1, CLIC4, CA2, CYFIP1, SRCIN1, NUMA1, PHKB, QKI, EPN1, STOML2, HSPA1B, XPOT, RAP2A, ICA1, LSAMP, SEPTIN5, ELMO1, ALDH5A1, PSMD4, MRPL13, U2AF2, L1CAM, APMAP, CKMT1B, FMR1, DLG2, IDH2, SLC12A2, RPL8, DST, MSN, MTMR7, DMTN, DDAH1, SRSF9, SH3GL2, ACAA1, ACTR1A, CDC37, LGI1, LASP1, VCL, ACTN1, MAG, ATP6AP1, SNX17, ICAM1, RDX, SCN2B, PRKAR2B, SEPTIN10, GNG3, RUVBL1, CYB5R1, CUL1, DDX19A, PDHA1, PTPRZ1, ANXA6, SIRT2, GHDC, EIF5B, NCKIPSD, PDE2A, ATL1, TK2, MAP1A, UGP2, LTA4H, NDUFA6, MYL6, MAP4, NUDT14, STXBP6, RAPH1, TLN1, ACTA1, CAMK2A, CADPS, MYO18A, GNAO1, DNM1L, PACSIN1, ENPP6, ABL2, HSPA5, SYN3, SERBP1, FGF1, LANCL1, SCN2A, LIMCH1, PSMB5, WDR13, EIF2B1, S100A13, LRRC7, GGT7, NCAM2, TKT, SCG3, UBQLN1, SYN2, NSF, TNR, AP2A1, GNG5, SYNRG, AK4, PLS3, RAB3A, TMT1A, MAPK8, IAH1, DPP10, SEPTIN4, RHOG, ERMN, RPL31, HUWE1, MAT2A, PHACTR1, CTNNB1, ISOC1, OLFM1, CAPZA1, CHDH, ARPC1A, CBR1, TMOD2, NRXN1, ATP6V1F, MECP2, NECTIN1, CC2D1A, COMT, SYT1, MAP2, FNTA, DNPEP, PADI2, GSN, SPTB, ATP6V0C, CRAT, TMLHE, RAB14, HDHD2, DBN1, EPB41L1, SORBS1, IDH3G, PHF24, CRYAB, CUTA, GALK1, MAST3, ARMC1, LYRM7, XRCC6, MARS1, MPP1, ATP2B4, TOMM20, GDA, PTGFRN, ANKS1B, RHEB, PITHD1, LCP1, ZYX, RUFY3, SLC9A6, HBB, HSPA4, VAT1L, SLC6A1, LGI3, PSD3, FUCA1, GAA, PCSK1N, MBP, NBAS, UBE2L3, MECR, PYGB, NACA, DAGLA, ANXA2, NAMPT, HBG1, ITPR1

Column: CTM2-15-e70449-s002.xlsx-Table_S18-Unnamed_770
Genes (207): NSF, NIPSNAP3A, PHF24, WASHC5, CNTN2, EXOC5, SERBP1, CDH10, CRBN, SFXN3, HSPA1B, SCOC, PHYHIPL, RAB3C, ME3, CDS2, XRCC5, PRPSAP2, CAST, MYO6, FARSA, PMPCB, BAIAP2, CKMT1B, MAP2, APOD, PGK1, SNX17, SYT2, QPRT, WDR11, DOCK9, INA, NDUFA12, PFAS, CUL1, UGP2, L3HYPDH, PDGFRB, DDX39B, TAB1, HNRNPUL2, KCNQ2, SNX32, PIGT, NUCLEOLIN, CALB1, CA2, GDAP1, RPS13, SEPTIN3, CADPS, MECR, VPS26B, GCLC, GGT7, LGI1, ME1, MECP2, LRRC57, HNRNPK, TPPP, GNG12, DPP6, MARK4, TUBA4A, HNRNPM, NAP1L4, PSD3, MAGOH, PRXL2B, VAPB, KARS1, PCP4, UQCC2, LMNA, ACTN2, MYCBP2, ATXN10, RAB1A, GNAQ, CFL1, GART, HDGF, MPP2, VPS35, XRCC6, GRPEL1, PRKCD, MAG, TMX1, PLXNA4, PIK3R1, PNP, COA6, IAH1, PSMA5, PTGR3, CNDP2, GJB6, SNRNP200, SMAP2, PLA2G6, PRKAR2B, PRKCG, PTMA, PANK4, KHDRBS1, MAP4, PSMD13, COMT, PTDSS2, IPO7, ADGRL1, ERMN, GNG2, CCDC88A, SGPL1, PSMA2, NBAS, MAPT, FGF12, HIBCH, GPI, MATR3, UFC1, AIFM3, HRAS, CAMK1D, CUL4A, TBCA, HLA-A, CNOT12, COQ5, HECW2, IARS1, SESTD1, INF2, TMX3, SFPQ, PDPK1, CPQ, TPP1, ATP6V1A, NPM1, IQSEC2, BIN1, SDHAF4, LAMP5, DHX9, DBN1, MACROH2A1, RPL23, CRAT, ACTN1, H2BC7, ARHGEF9, PSPC1, SLC9A6, KHSRP, LMNB2, SLC27A1, CD9, SORBS1, DNM1L, CHCHD6, MRPL19, CRYZL1, KIF5B, ABI2, HNRNPD, HP1BP3, ABCA2, TMPO, PLXNA1, IDH3A, PPP3CB, MAST3, RPS7, MAGI3, STXBP5, SEZ6L, ACOT13, H1-0, GDA, APP, DHTKD1, TMLHE, PUF60, IDH3B, DPY19L1, TALDO1, H1-4, ARL8B, COL6A1, NAPG, H4C2, HNRNPA3, GAN, SYNJ1, LSAMP, ATL1, ATP5MG, DTD1, CAMKK2, KLC4, CLASP2

Column: CTM2-15-e70449-s002.xlsx-Table_S18-Unnamed_777
Genes (488): RASGRF2, PPP1CC, CLASP2, RPS20, TOMM40L, MYH14, TOMM20, ATP2B4, LMNB2, DDX39B, PLXNA1, NEFL, CKMT1B, APMAP, MYO18A, NME1, WASHC5, RHOG, ATP6V1B2, RPL8, FERMT2, AP2M1, ENDOD1, PHYHIPL, RAB8B, H1-4, KTN1, RPL12, NPM1, GLUL, H1-2, TTLL12, BIN1, C1QBP, IMMT, MECR, OPALIN, PCSK1N, AMPH, APOE, ESYT2, SLC20A2, PHF24, CSRP1, TNC, SEPTIN5, SNCG, STXBP5, TUBA8, BAG6, GLIPR2, CA2, MECP2, FMNL2, GNG2, GUK1, ABI1, CELF2, PSPC1, MLF2, MACROH2A1, LANCL1, CARNS1, ME1, ATP6V1C1, GGT7, PSMA2, FLNA, SLC1A4, PSMA1, DDX6, AP3M2, PPP1R14A, SNX17, CYB5R2, BCKDHB, GJB6, TUBA4A, ABI2, BKGD, NECAB2, RNH1, MTAP, SIRT2, HYOU1, DCAF7, APOD, DLG4, XRCC5, MVP, MBP, TJP2, HINT3, OLA1, CLIC4, HMGB1, SLC30A3, PARP1, CFL2, NAPEPLD, ABCA2, MACROD2, MPP2, IARS1, HEBP1, HNRNPD, H1-0, SYN3, HNRNPM, NAPG, PTMS, APP, RIMS3, PPM1A, APLP2, SNX32, MAP2K1, DDX1, LDHA, SYN1, CYB5R1, PTMA, SORT1, TSPAN15, PCP4, DNM1L, CARMIL2, SNRNP200, ACTR3B, CNDP2, HSPA1B, TMT1A, ATP6V1F, FARSA, DBNL, QKI, MRPS18B, NUMBL, CAP2, MOG, CHDH, CACNA1E, JPT1, GNAO1, PRRC2C, CORO7, UBA1, DHRS7, DPP10, DDAH2, MAG, TCAF1, DLD, ANLN, H2AC6, PYGM, SELENBP1, EXOC6, RPL32, NFASC, TAGLN2, NTRK2, PEX19, LAMP2, PFN1, NUCLEOLIN, SIAE, HSPA4, CTNNA2, RPL23A, NDUFA12, HSPA2, ADGRL1, PIK3R4, NUDT5, LLGL1, PIP5K1C, ASPA, MAP7D2, PRKCG, YARS2, HAPLN2, CHMP1B, PSMD1, FABP3, PDE1B, CP, FUCA1, TMPO, WDR7, DIP2B, S100A6, NCKAP1, NAP1L4, SDHAF4, PSMB5, DHX9, UPF1, RAB11FIP5, RNF214, TXNDC17, EIF1AX, SLC12A2, XPO7, TTC7B, TALDO1, ECH1, BASP1, AP3B2, SCG3, SYNJ1, VPS26B, PLEKHB1, ATP6AP1, NIPSNAP1, KCNA2, L1CAM, SH3GL2, FASN, CCDC43, CNTN2, AMER2, ACAA1, NSF, C8orf82, RAB35, CLTA, PPP3CB, CAMK2D, SHTN1, AKR7A2, RAP2A, ESD, SEC61A2, DBN1, TMX3, VAPB, NAPB, UBE2N, MAGI2, COX7A2, CNP, WDFY1, SEPTIN4, PSD3, ALDH1A1, ATP6V0D1, OSBP, FDXR, VPS35, VGF, CPPED1, GSTM2, ACTN1, PRELP, ANK2, LSAMP, PDE2A, PCCA, ACOT13, CBR1, OSBPL1A, DHTKD1, FGF1, PACS1, CMPK2, ASPNAT, HP1BP3, MFF, ROCK2, MYLK, FN3K, SORBS1, ALDH7A1, RAB3A, SLC27A1, EIF3E, U2AF2, CCK, RAB14, PRKDC, CD9, PADI2, ATL1, GNA11, EIF5B, PI4KA, PSMD4, SCO1, AP2A1, THEM6, NDRG1, NRGN, RIMS1, SYNPO, ELAVL3, SPTB, SCN2A, AUH, CTBP1, LYRM7, ACTR1B, KIF3B, PANK4, CD81, TSLIG3B, INA, ETFB, ALAD, MYO1D, ACTR2, EFHD1, UBA5, PLD3, ATP6V1E1, HDGF, KRT9, BCAS1, AARS1, NAXE, TLN1, AKAP1, HNRNPU, ME3, ARHGAP35, FTL, TPP1, RAB8A, LIMCH1, SOD2, METTL26, NCALD, CRYAB, FXYD6, ATG4B, ACTN2, PLBD2, LY6H, HNRNPK, PFAS, ERMN, ERO1A, SDSL, SLC44A1, NEFM, EIF4G2, MAP2, IQSEC2, TUBB2A, SYN2, IDH3G, SEPTIN3, GDA, RPS15A, GRPEL1, UCHL1, GCLC, AP2B1, EIF3I, RPL36AL, GPM6A, DHX36, CDC50A, DNAJA3, CHCHD6, NEFH, ANXA6, MATR3, PIP4K2A, FBXO3, ATP6V1A, NIPSNAP2, GPI, CLDN11, MARCKSL1, TBC1D24, RAB3C, GNA13, PLP1, H4C2, IPO7, SYT7, LGI3, IAH1, SYT1, MAGOH, KYAT1, CALU, MAP4, LGI1, UBA6, CBX5, PKIA, PRPSAP2, CRIP2, H2AX, PLCB1, PDHX, GRIA1, PMP2, CRAT, KARS1, UQCRC2, TPPP, MINK1, ANXA5, GAP43, VCAN, CUL1, CADPS, HBG1, VKORC1L1, GLTP, MAP6, PDE12, TKFC, SLC25A13, CDC42, PLIN3, BAIAP2, WDR13, SRC, NFS1, TRMT10C, YWHAH, SMAP2, AK4, PSMD6, NDRG4, STT3B, DPYSL2, ENPP6, PIGT, NUMA1, GOT2, NELL2, RPS12, ERLIN2, CD99L2, ARPC3, CMBL, INF2, RASA2, NIPSNAP3A, PRR36, CDC37, PSMB7, COX20, APOL2, HNRNPUL2, PHACTR1, LIPE, XRCC6, SH3GLB2, SFXN3, EEA1, GPRIN1, CRYL1, AP2A2, ANP32A, AKR1A1, AHSA1, ITSN2, EPB41L2, DPP6, ENTPD2, PON2, SYNGAP1, PACSIN1, DLST, IDH3A, LASP1, PHGDH, H2BC7, TAGLN3, CYTH2, COPB2, PHB2, HDHD2, LMNA, ITPKA, NANS, ELMO1, API5, BSN, SV2A, EIF2B1, RDX
